Paper: PMC7072543
Source: Rummagene, which extracts columns of genes from supplementary tables. Genes are given as human symbols even where the study used another organism, and not in the table's order.

Column: cells-09-00430.nxml--Name
Caption: manufacturer’s instructions. Oligonucleotide primers were designed with the vendor’s software (IDT, Coralville, IA, USA). **Table 2**  List of primers used for real-time quantitative PCR (qRT-PCR)IL-6IL-1βTNF-αVEGFGlut4CD36LPLLeptinPPAR-γADIPOQGAPDH
Genes (6): ADIPOQ, CD36, GAPDH, IL6, LPL, VEGFA
